Paper: PMC10655329
Gene lists read by software from the paper's tables and supplementary files (Rummagene). Names were converted to human gene symbols, whatever the organism studied; row order is not kept.

Column: 12967_2023_Article_4712.nxml--Gene_symbol
Caption: Fig. 6B. There were 116 up-ubiquitylated proteins and 103 down-ubiquitylated proteins (Fig. 6C, Table **2**)  Up-ubiquitination and down-ubiquitination modified by TRIM59Up-ubiquitination modificationACSL4K401ACTBAHCYAKAP2ALDOAANKRD13AK219APBB1CAVIN1K122CCDC50CDC20CHIC1CLIC4CRIM1CSDE1CUEDC1CYB5R3CYP1B1DAG1K782DCBLD2EEF2K239EHMT1EPS15L1FADS2K28K108GABARAPGAPDHGJA1K258K128GNAI2GPRC5AGRB2H1-5K88HMGCRHNRNPA1HNRNPKHSP90AA1K362HSPA8IFNGR1ITGB1JAK1K227LMNALMNB1K102LSSMAGED1MCL1MMP15MTA2MYH10MYRFNCKAP1NDFIP2NEDD4NME2K100NONOOTUB1PABPC4PI4K2APKMPLCXD1PPP2R1BPRKAR1APSMA7PSMB3PSMC3PSMC5PSMD2PTBP1RAB5CRACGAP1RACK1RAD18RDXRNF114RNF167RPL12RPL24K27RPL3RPL30RPL31RPL6RPL7AK245RPS17RPS27ARPS3RPSARRM1SCDSCP2SFPQSGTAK160SLC20A1SMARCA5SPARTSPTLC1SUV39H1SYNCRIPTCAF1TMUB1TNFRSF1ATPD52L2TPM1TPRUBE2L3UBE2NUBE2OUBE2TK48UBE3AUBTD2UCK2USP14USP25K201USP5VAMP3VCPK236VIMWIZYWHAZZFYVE16Down-ubiquitination modificationSLC4A7K31UBQLN1TNFRSF10DUBAP1FANCIACBD3FAM234ARNF5SLC29A1K255K249PKP4UIMC1DCUN1D1RNF185STAMMICAL1UBA3SLC43A3KTN1H2AC25SV2ATUBA1AZDHHC20H2BC21H2AC20UBE2V2SLC1A5ABRAXAS2EIF3AADAM9TRIM28CALCOCO2AHNAKSLC20A2GFPT1UBXN1RPL19BASP1PRKDCK82K138K131YBX1SUMO2UBE2MRPS20K231K109SLC12A2RAD23BATXN3SLC16A1K224CAPZBRPS10K139RPS9SLC1A4K501K493K484K3PEX19BSGSLC6A6GNA11MARCKSMSNK162ATP2B4CFL1PAMTCP1PRKCASTMN1H1-3K35K37H2AXRPS2CD46EZRXRCC5PCNACNPSLC3A2LDHBRPN1HLA-AK364K200K180NRASTDP2MPZL1UBXN7SLC16A7NUDT21EPB41L2K144K114SLC16A3K431K428SLC16A4SCAMP1SCAMP3EEF2KCLIC1
Genes (209): ABRAXAS2, ACBD3, ACSL4, ACTB, ADAM9, AHCY, AHNAK, ALDOA, ANKRD13A, APBB1, ATP2B4, ATXN3, BASP1, BSG, C1QL3, CALCOCO2, CAPZB, CAVIN1, CCDC50, CD46, CDC20, CFL1, CHIC1, CLIC1, CLIC4, CNP, CRIM1, CSDE1, CUEDC1, CYB5R3, CYP1B1, DAG1, DCBLD2, DCUN1D1, EEF2, EEF2K, EHMT1, EIF3A, EPB41L2, EPS15L1, EZR, FADS2, FAM234A, FANCI, GABARAP, GAPDH, GFPT1, GJA1, GNA11, GNAI2, GPRC5A, GRB2, H1-3, H1-5, H2AC20, H2AC25, H2AX, H2BC21, HLA-A, HMGCR, HNRNPA1, HNRNPK, HSP90AA1, HSPA8, IFNGR1, ITGB1, JAK1, KRT27, KRT3, KRT31, KRT37, KRT82, KTN1, LDHB, LMNA, LMNB1, LSS, MAGED1, MARCKS, MCL1, MICAL1, MMP15, MPZL1, MSN, MTA2, MYH10, MYRF, NCKAP1, NDFIP2, NEDD4, NME2, NONO, NRAS, NUDT21, OTUB1, PABPC4, PALM2AKAP2, PAM, PCNA, PEX19, PI4K2A, PKM, PKP4, PLCXD1, PPP2R1B, PRKAR1A, PRKCA, PRKDC, PSMA7, PSMB3, PSMC3, PSMC5, PSMD2, PTBP1, RAB5C, RACGAP1, RACK1, RAD18, RAD23B, RDX, RNF114, RNF167, RNF185, RNF5, RPL12, RPL19, RPL24, RPL3, RPL30, RPL31, RPL6, RPL7A, RPN1, RPS10, RPS17, RPS2, RPS20, RPS27A, RPS3, RPS9, RPSA, RRM1, SCAMP1, SCAMP3, SCD, SCP2, SFPQ, SGTA, SLC12A2, SLC16A1, SLC16A3, SLC16A4, SLC16A7, SLC1A4, SLC1A5, SLC20A1, SLC20A2, SLC29A1, SLC3A2, SLC43A3, SLC4A7, SLC6A6, SMARCA5, SPART, SPTLC1, STAM, STMN1, SUMO2, SUV39H1, SV2A, SYNCRIP, TCAF1, TCP1, TDP2, TMUB1, TNFRSF10D, TNFRSF1A, TPD52L2, TPM1, TPR, TRIM28, TUBA1A, UBA3, UBAP1, UBE2L3, UBE2M, UBE2N, UBE2O, UBE2T, UBE2V2, UBE3A, UBQLN1, UBTD2, UBXN1, UBXN7, UCK2, UIMC1, USP14, USP25, USP5, VAMP3, VCP, VIM, WIZ, XRCC5, YBX1, YWHAZ, ZDHHC20, ZFYVE16
